Gene lists read by software from the paper's tables and supplementary files (Rummagene). Names were converted to human gene symbols, whatever the organism studied; row order is not kept.

Genes (5): C6orf47, BAG6, GPANK1, PRB3, CLIC1
Column: 41467_2019_11730_MOESM3_ESM.xlsx-Fig4d-Unnamed_1; 41467_2019_11730_MOESM3_ESM.xlsx-Fig5d-Unnamed_1; 41467_2019_11730_MOESM3_ESM.xlsx-FigS17-Unnamed_1
Caption: The source data underlying Figs. **1**  Source data

Paper: PMC6702226
